Source: Rummagene, which extracts columns of genes from supplementary tables. Genes are given as human symbols even where the study used another organism, and not in the table's order.

Genes (183): API5, PRRC2B, ARHGEF37, NSRP1, FSHR, SLMAP, PSMB8, ITGB6, MDC1, WDR49, SYT11, EPHX2, CFAP69, CD2BP2, ICE1, APOB, IGFBP7, DOCK3, DNASE2B, HSD17B13, CENATAC, ZNF407, EFCAB12, FNDC3B, IFT172, SLC35D4, SPPL3, TMEM130, TPO, SKA1, GPAA1, HEPACAM, UPK1B, OR10G6, TOP3A, TMPRSS15, PPP6R3, CEP78, VSTM2L, NRAP, SLC45A1, BCLAF1, GRAMD1C, CLEC4G, GPR62, SAXO4, USP42, WDR73, ARMC6, C5orf15, ODF2, TG, UBE2E2, FAM110C, OGDHL, ITPRIPL2, GRM2, UBAP1, ATP13A3, BLOC1S3, CEP152, NOS2, PUS7L, WDR33, MUSK, INPP5J, NHSL1, SLC43A1, RNF225, PIP5KL1, IFT140, ZNF214, MYDGF, FN1, PTPRG, OR1J1, SLCO4A1, ALG2, PROSER1, PIPOX, PKN3, SPIRE2, ECI1, POLD1, PNLIPRP1, ITGAL, TIGD2, GRWD1, PGM2L1, CCDC18, DNAJC21, TNFRSF21, SCLT1, ICAM3, SERPINB8, PTK2, LRSAM1, TC2N, NALCN, PLEKHG5, PDZD7, MYOM2, B3GAT2, QTMAN, PTPRT, SYNPO2, DYSF, FAM217B, BRAT1, OR9A4, CILP2, OR8J2, GLIS2, INPP4A, FAF1, PHLPP1, CELSR1, CLMN, NAV1, BCO2, CCSER1, PTPN21, TMPO, KIF12, ARFGEF3, LMTK3, CTSB, CYB561A3, AP4E1, EPHA2, DZIP1, TDRD3, PIWIL4, SYNE2, ENOSF1, CRB1, ABCA4, ZNF365, IARS2, PLTP, FAT2, ARHGAP21, LAMB4, KLF10, TIMP4, COL4A4, UBR2, KBTBD13, ABCB4, SLC26A5, IDNK, STOM, ABCA7, SBNO2, IL33R, PCM1, CLEC7A, ZNF268, PCDHGA6, DYNLT4, C4orf54, OR5K4, NUGGC, OR2D2, DNAJB12, PROB1, TMEM38B, ACAN, LMOD1, TET3, INSRR, PLEC, MMP20, SLC12A3, PHF14, OTOG, COL11A2, DHX58, GPRC5C, CHD1, DLST, PPCS, TCOF1
Column: Table_5.XLS-CM-private-vep-LoF-TMPRSS15
Caption: with LoF variants. In total, 351 LoF variants in 183 coding genes were identified (**Supplementary Data S5**)  183 CM specific genes with LoF variants  Click here for additional data file

Genes (179): OR1J1, C4orf54, IGFBP7, IFT140, PDZD7, PTPN21, SLC43A1, KIF12, COL11A2, LMTK3, SPIRE2, CELSR1, ARMC6, SYNE2, PNLIPRP1, C5orf15, SLC26A5, FAM110C, OR9A4, CCDC18, DZIP1, OR8J2, DNASE2B, INPP5J, FN1, PROB1, SAXO4, PUS7L, OTOG, BCO2, SLMAP, NALCN, USP42, ATP13A3, TNFRSF21, BLOC1S3, PGM2L1, CFAP69, SLC45A1, CCSER1, ALG2, TDRD3, PIPOX, CLEC4G, MDC1, LAMB4, ZNF214, NSRP1, CLMN, COL4A4, WDR73, DNAJB12, HSD17B13, NAV1, PIP5KL1, ENOSF1, OR5K4, IDNK, CYB561A3, API5, PCM1, IL33R, PCDHGA6, AP4E1, PROSER1, CHD1, WDR33, ARFGEF3, DLST, CEP152, GPRC5C, EPHA2, SLCO4A1, ZNF365, B3GAT2, NUGGC, DNAJC21, PTK2, PPCS, TPO, EFCAB12, POLD1, SYNPO2, TMPRSS15, ITPRIPL2, GPR62, SLC35D4, PHLPP1, DOCK3, GRAMD1C, IFT172, TIMP4, UBR2, MMP20, ABCA4, VSTM2L, OGDHL, KLF10, MUSK, IARS2, PHF14, DYNLT4, TG, TMEM130, PPP6R3, GRM2, MYDGF, QTMAN, PLEKHG5, TMPO, TOP3A, ABCB4, FNDC3B, PRRC2B, ICAM3, INSRR, UPK1B, UBE2E2, PIWIL4, APOB, PLEC, CD2BP2, TC2N, INPP4A, PKN3, FAF1, DHX58, NOS2, ICE1, ARHGEF37, TET3, ZNF268, SPPL3, TCOF1, STOM, SERPINB8, GPAA1, OR10G6, ABCA7, PTPRG, GLIS2, SKA1, WDR49, OR2D2, BRAT1, ACAN, LRSAM1, SLC12A3, DYSF, HEPACAM, ECI1, NHSL1, SYT11, BCLAF1, CILP2, EPHX2, NRAP, FAM217B, TIGD2, MYOM2, GRWD1, SBNO2, RNF225, CLEC7A, FAT2, ARHGAP21, TMEM38B, ZNF407, CEP78, SCLT1, PSMB8, LMOD1, UBAP1, CRB1, PLTP, CENATAC, ODF2, PTPRT, KBTBD13
Column: Table_5.XLS-CM-private-vep-LoF-TMPRSS15_1
Caption: with LoF variants. In total, 351 LoF variants in 183 coding genes were identified (**Supplementary Data S5**)  183 CM specific genes with LoF variants  Click here for additional data file

Genes (182): ATP13A3, DYSF, ARMC6, SAXO4, CILP2, NUGGC, CELSR1, VSTM2L, KBTBD13, PDZD7, OR8J2, TG, SLC26A5, TMEM38B, OGDHL, WDR73, SYNPO2, DNAJB12, GRWD1, ABCA7, SYT11, ABCA4, EFCAB12, PIP5KL1, STOM, WDR49, ARHGAP21, CEP152, LMTK3, MDC1, ZNF214, BLOC1S3, CFAP69, FAM217B, ODF2, HEPACAM, DOCK3, DZIP1, USP42, IL33R, PGM2L1, PLEC, CLEC4G, APOB, ALG2, SERPINB8, PHF14, BCO2, TPO, PCDHGA6, NALCN, IGFBP7, PPCS, ACAN, PTK2, SLC43A1, CTSB, C4orf54, NAV1, COL11A2, GRM2, FNDC3B, ITPRIPL2, DYNLT4, CRB1, ITGB6, UBE2E2, ARHGEF37, FAT2, OTOG, GRAMD1C, POLD1, OR1J1, ABCB4, FSHR, PLTP, INPP4A, SBNO2, DLST, TDRD3, PIPOX, AP4E1, TMPO, OR2D2, MMP20, PLEKHG5, PRRC2B, COL4A4, ARFGEF3, ICE1, KIF12, PIWIL4, SLC45A1, NSRP1, TET3, PPP6R3, CYB561A3, SCLT1, CEP78, LMOD1, OR5K4, LAMB4, EPHA2, PCM1, OR10G6, DNAJC21, ZNF407, TC2N, B3GAT2, MUSK, TCOF1, INSRR, WDR33, PKN3, CLMN, BRAT1, TNFRSF21, SKA1, TIMP4, ITGAL, TMEM130, SLC35D4, FAM110C, GPAA1, UBAP1, ICAM3, ENOSF1, SPPL3, PROSER1, NRAP, SPIRE2, SLMAP, MYDGF, CCDC18, QTMAN, CHD1, HSD17B13, PNLIPRP1, C5orf15, DNASE2B, CCSER1, ZNF268, PROB1, TIGD2, FN1, ZNF365, NHSL1, IDNK, EPHX2, PSMB8, IFT172, KLF10, DHX58, ECI1, SLCO4A1, RNF225, IARS2, CD2BP2, CLEC7A, API5, SYNE2, PTPN21, CENATAC, GLIS2, PHLPP1, IFT140, UBR2, LRSAM1, GPR62, NOS2, INPP5J, MYOM2, GPRC5C, PTPRT, UPK1B, FAF1, BCLAF1, OR9A4, PUS7L, TOP3A, SLC12A3, PTPRG
Column: Table_5.XLS-183_genes-TMPRSS15
Caption: with LoF variants. In total, 351 LoF variants in 183 coding genes were identified (**Supplementary Data S5**)  183 CM specific genes with LoF variants  Click here for additional data file

Paper: PMC7472782
